Paper: PMC5979527
Source: Rummagene, which extracts columns of genes from supplementary tables. Genes are given as human symbols even where the study used another organism, and not in the table's order.

Column: ijms-19-01056.nxml--AQP
Caption: AQPs (AQP11, AQP12) [30]. AQPs expression in RPE cells is variable according to species. **Table 2**  AQP expression in RPE cellsAQP0AQP1AQP2AQP3AQP4AQP5AQP6AQP7AQP8AQP9AQP10AQP11AQP12
Genes (13): AQP10, AQP8, AQP6, AQP12A, MIP, AQP4, AQP11, AQP5, AQP2, AQP3, AQP1, AQP9, AQP7
